Paper: PMC1315354
Gene lists read by software from the paper's tables and supplementary files (Rummagene). Names were converted to human gene symbols, whatever the organism studied; row order is not kept.

Column: 1742-4682-2-46.nxml--Gene_Symbol
Caption: In our previous work [**1**]  Estimated amplitudes , and variances var(), var() of the amplitudes in the 2nd and 4th experiments of Whitfield et al. (2002), respectivelyPMSCL1MPHOSPH1MCM6STK15DKFZp762E1312KNSL5MAPK13BUB1MKI67C20orf129FLJ10540TACC3E2-EPFKIAA0008ANKTPLKPCNARAMPCHAF1BFLJ14642FEN1CENPECCNA2FLJ10468ORC1LFLJ10156CDC6CKS2USP1CDC20CCNFKNSL1C20orf1NUF2RCCNE1
Genes (28): AURKA, BUB1, CCNA2, CCNE1, CCNF, CDC20, CDC6, CENPE, CHAF1B, CKS2, EXOSC9, FEN1, KIF11, KIF20B, KIF23, MAPK13, MCM6, MKI67, NUF2, NUSAP1, ORC1, PCNA, PLK1, SACK1D, TACC3, TPX2, UBE2S, USP1
